Gene lists read by software from the paper's tables and supplementary files (Rummagene). Names were converted to human gene symbols, whatever the organism studied; row order is not kept.

Genes (14): BST2, COL1A1, HERC5, HERC6, IFIT1, IFIT2, IFIT3, IRF4, ISG15, ISG20, MX2, OAS2, RSAD2, SPARC
Column: pone.0250758.s002.xlsx-Sheet1-node1; pone.0250758.s002.xlsx-Sheet1-node2
Caption: predicted co-expression and interaction. All co-expression interactions and associated scores may be found in **S2 File**  Gene names, annotations, and co-expression values of STRING interaction analysis.(XLSX)  Click here for additional data file

Genes (42): ADGRG1, BCL2L15, BEST2, CACNA1B, CD300LG, CFB, COL1A1, CX3CR1, EFEMP1, FOXS1, FRZB, GATM, HERC5, HERC6, IFIT2, IFIT3, ISG15, ISG20, KIR2DL5A, MX2, NUPR1, OAS2, OGN, PCDH1, PCDHGA2, PCDHGC3, PRDM16, PRG3, RHBG, RSAD2, SEPTIN10, SERPINB6, SHROOM3, SPARC, SPTA1, TARP, TFF2, THY1, TIMD4, TMPRSS11E, WDFY2, ZBTB37
Column: pone.0250758.s001.xlsx-Sheet1-gene_name
Caption: of expression similarities. The complete list of DEGs with accompanying statistics are provided in **S1 File**  Complete list of differentially expressed genes and associated statistics between DEAD and ALIVE groups.(XLSX)  Click here for additional data file

Paper: PMC8075194
